Paper: PMC6865070
Source: Rummagene, which extracts columns of genes from supplementary tables. Genes are given as human symbols even where the study used another organism, and not in the table's order.

Column: 13287_2019_Article_1439.nxml--Genes
Caption: (Roche, Indianapolis, USA) binding. The primers for the mouse genes are listed in Table **1**  Primers used for the PCR analysisGAPDHPPAR-γAdipsinLeptinOsteopontinOsteocalcinPTHRCollagen IICollagen XAggrecanCCR1CCR 2CCR3CCR4CCR5CCR6CCR7CCR8CCR9CCR10CXCR1CXCR2CXCR3CXCR4CXCR5CXCR 6IL6
Genes (16): CCR1 CCR10 CCR3 CCR4 CCR5 CCR6 CCR7 CCR8 CCR9 CXCR1 CXCR2 CXCR3 CXCR4 CXCR5 GAPDH IL6
